Source: Rummagene, which extracts columns of genes from supplementary tables. Genes are given as human symbols even where the study used another organism, and not in the table's order.

Genes (21): ANKRD55 COG6 FAS HBP1 IL2RA IL2RB IL6 JAK1 JAZF1 LTBR PRR5L PTPN2 PTPN22 RNF215 RUNX1 RUNX3 STAT4 TYK2 UBE2L3 WDFY4 ZFP36L1
Column: v1.xml-Table_1-Locus

Genes (10): ERAP2 IL2RA IL2RB LTBR PRR5L PTPN2 SH2B3 STAT4 TYK2 ZFP36L1
Column: v1.xml-Table_2-Unnamed_0

Paper: PMC6800096
